Source: Rummagene, which extracts columns of genes from supplementary tables. Genes are given as human symbols even where the study used another organism, and not in the table's order.

Genes (20): ARID1A, ATM, BAP1, BRAF, BRCA2, FAT1, FGFR2, IDH1, IDH2, KMT2C, KMT2D, KRAS, NF1, NRAS, PBRM1, PIK3CA, RASA1, SMAD4, TERT, TP53
Column: 10434_2024_Article_16141.nxml-Table_2-Unnamed_0

Genes (20): ARID1A, ATM, BAP1, BICC1, BRAF, CDKN2A, CDKN2B, EGFR, ERBB2, FGFR2, IDH1, IDH2, KMT2C, KMT2D, KRAS, MET, PBRM1, PIK3CA, SMAD4, TP53
Column: 10434_2024_16141_MOESM1_ESM.docx-0-Gene

Genes (20): ARID1A, ATM, BAP1, BICC1, BRAF, CDKN2A, CDKN2B, FGFR2, IDH1, IDH2, KMT2C, KMT2D, KRAS, MTAP, NF1, PBRM1, PIK3CA, RASA1, TERT, TP53
Column: 10434_2024_16141_MOESM1_ESM.docx-1-Gene; 10434_2024_16141_MOESM1_ESM.docx-2-Gene

Paper: PMC11549159
